Source: Rummagene, which extracts columns of genes from supplementary tables. Genes are given as human symbols even where the study used another organism, and not in the table's order.

Genes (49): COL5A3, CTSS, COL6A3, CTSA, COL6A2, CTSB, MMP3, COL6A1, COL2A1, ACAN, CCL8, COL15A1, MMP13, TIMP1, COL5A1, MMP2, CTSL, CCL14, COL12A1, CTSZ, LCN2, COL1A1, CCL2, VCAN, CTSC, TIMP3, COL8A1, COL8A2, CXCL1, MMP14, MMP1, VWA1, ADAM10, CTSD, COL4A2, IL6, CCL18, COL5A2, CCL20, COL18A1, PTX3, MMP10, COL16A1, CXCL6, TIMP2, COL3A1, CXCL8, CTSF, COL1A2
Column: mmc2.xlsx-S4-GeneSymbol

Genes (39): CCL14, CTSD, CCL2, MMP2, COL1A1, MMP1, MMP13, COL15A1, COL16A1, COL5A1, MMP14, COL6A3, CTSZ, TIMP1, COL6A2, COL4A2, VCAN, COL18A1, CTSA, ACAN, PTX3, COL5A2, MMP3, MMP10, CCL18, COL8A1, CTSL, VWA1, COL1A2, COL3A1, IL6, TIMP2, COL6A1, COL12A1, CXCL8, COL2A1, CTSB, CTSS, ADAM10
Column: mmc2.xlsx-S7-GeneSymbol

Genes (753): LTF, GALNT2, ITIH3, KLKB1, TXN, CSTA, SPARCL1, MATN2, ANXA1, F2, PLEC, SNED1, MFAP4, RAC1, ARF3, MSN, HPX, MB, PPT1, RPS28, WARS1, SPTAN1, SULF2, NUCB1, EMILIN2, ARF4, DCN, RNASE4, SAA1, VTN, CPQ, SERPINB12, TSN, CDSN, DMKN, PSMB5, EMILIN3, GLUL, HNRNPD, PTBP1, DPT, GDI2, APLP2, F12, COL14A1, LGALS3, SERPINA6, SLPI, BCAM, YWHAQ, GPNMB, TGFBR3, NID1, A1BG, NME1, CD59, FGB, ERAP1, CD44, TUBA4A, COL11A1, POSTN, FUCA2, ORM1, MCAM, SH3BGRL3, HEXA, AZGP1, ACTN4, CYCS, VIM, GSTP1, SPTBN4, DBI, CDH11, SERPIND1, PEBP1, UBA1, CAPN1, NPM1, MYH9, PRDX5, CAV1, COL4A1, PDIA3, NCCRP1, IGFALS, SSB, TPM2, NBL1, H2BC18, SPON2, IGFBP6, LRG1, SIL1, KRT85, STOM, PLG, ANGPTL2, TGFB2, WDR1, CORO1C, ORM2, NPEPPS, KRT80, FAM3C, C8A, FDPS, CA1, ECM1, ICAM2, C4A, AGRN, GOT2, IL6R, NTN1, CD55, S100A4, GPI, TFG, KRT16, CFD, FLNA, MARCKS, LOX, RNH1, DSTN, PRKCSH, PLBD2, C1RL, CCN3, CALU, SOD1, UGP2, C1QA, KRT74, DDAH2, LMNB2, HDGF, FGG, B2M, JCHAIN, APOA2, C8B, F13A1, HSP90AB1, THBS3, APCS, PLTP, ITIH1, LCP1, VCAM1, LGALS1, AMBP, APOH, VAT1, OMD, PCOLCE, HNRNPA1, S100A10, PRSS23, SERPINE1, H1-0, LYZ, RAP1B, VSIG4, ASS1, STIP1, TPT1, CD5L, NRP1, CAPG, NID2, CALR, GDI1, TGFBI, LAMB2, CSPG4, ADAMTS1, PSMB7, PTGDS, JUP, SH3BGRL, YWHAE, CDH1, MIA, CES1, MST1, C6, MASP2, ATP6AP2, PSMA6, FAP, HNRNPU, AEBP1, SMOC1, HLA-C, CAST, APOC3, CSF1, PAM, HSPE1, HSPA13, THBS4, ITIH2, CAPN2, CILP, CFL1, KRT77, H2AC21, MECP2, LGMN, SCG2, LAMA2, C7, YWHAB, GM2A, PPIA, YWHAH, CD14, NAMPT, GLO1, CHST14, RTN4, HTRA1, PSMA5, SFN, HBB, KRT2, IGFBP4, MRC1, CLEC11A, LCN1, TGFB1, MDH2, BGN, TTR, PCBP1, PGAM1, CFI, OSMR, TKT, HNRNPA2B1, SPOCK1, KRT17, SERPINE2, C5, IGFBP5, SOD3, TIMP4, HRG, THBS1, MYL6, ACTR2, GC, VCL, CD99, CCT8, EDIL3, CFHR2, LDLR, APOC1, APOE, NUCB2, HSPB1, ICAM1, FBN1, CALM3, BTD, HMGN2, CCDC80, GANAB, AKR1C1, TF, PGLYRP2, SKP1, CHI3L1, CST3, DSG1, OLFML1, HSPA5, ALB, PODN, LASP1, RBMX, ERP44, VASN, ENO1, H2AC25, AK1, PTMA, CSTB, FNDC1, ARPC4, CAP1, OLFML3, PRNP, B4GALT1, CNN3, CRP, ENPP2, SERPINA1, GRN, ANXA6, CFB, SRI, CPB2, INS, SDC4, ADAMTS4, RPS12, PLXDC2, FTH1, CRYAB, PGM5, KRT82, UGDH, ALDH1A1, KRT6B, PLOD1, ASPN, PNP, F11, C2, ANGPTL7, IDH1, CAPZB, CD81, LRP1, FHL1, PSAP, RAB1A, KRT14, CCN1, LTBP2, KRT1, PSMA1, PGM1, HEXB, TUBB, NT5E, GGCT, H2BC26, MYL9, FABP5, COMP, LOC102724971, MT1X, ILF2, MINPP1, KPRP, CFH, LECT2, ISLR, PSMA2, SBSN, RHOA, DNAJC3, IGFBP3, TPPP3, MYL12B, ALDOA, KRT13, GSTO1, OLFML2B, TPSAB1, AFM, LUM, HP, DSP, SRPX, EFEMP2, RRBP1, FLG, EEF2, TNXB, C1QC, CLTB, PDGFRL, EZR, ITGBL1, LMNA, P4HB, SAA4, AKR1C2, PSMB6, GYG1, ARHGDIB, DCD, SPARC, PLA2G2A, ARPC2, ADGRG1, H4C1, CYTL1, ALDH9A1, ANGPTL4, CFHR5, ANXA7, BLVRB, LAMC1, AK2, FSTL1, CCN5, INHBA, LTBP3, GAS6, FLNB, PRDX3, SRPX2, SET, SPTBN1, AXL, FGL2, HSPG2, LAMB1, SERPINB6, GNPDA1, RNASE1, KNG1, VIT, ANXA2, AHNAK, SERPINB3, IQGAP1, GAPDH, CP, MANBA, HSP90AA1, PDIA4, C1QB, SPON1, GBA1, SPP1, ECM2, FRZB, UBA52, TAGLN2, PIGR, TNFAIP6, SERPINA4, H3-7, FBLN7, EEF1A1, RPSA, SHROOM3, CHST3, SERPINA5, GOLM1, VCP, CAVIN1, GNS, TPP1, RAD23B, PKP1, MFAP5, ATP5F1B, PSMB9, HNRNPC, C9, DAG1, CRTAC1, CNDP2, PDLIM5, FGA, DKK3, PRCP, RAB5C, A2M, SUMO4, CLIC1, ADH1B, EIF4A1, KRT5, PPIC, PPIB, IGFBP7, ATRN, ANXA11, TYMP, ENO2, SERPING1, HSPA2, PDGFRA, GNG12, RSU1, PEA15, CHAD, GLOD4, MYOC, YWHAZ, RCN3, CD47, PON1, RARRES1, HRNR, CTHRC1, CBR1, ITIH5, PLS3, IGLL5, PSMB1, TUBB4B, CSRP1, TPM3, S100A6, SOD2, TUBA1A, ANG, OSM, GNAS, TPM4, SSC5D, APOA4, ALDOC, PRELP, EEF1G, LGALS3BP, AKR1B1, AKR1A1, GNB1, APOA1, SFRP4, CPA3, DSC3, CA3, OBSCN, PEPD, ANPEP, SERPINF2, CD109, CA2, TAGLN, SEPTIN11, LOXL3, ATP5F1A, REEP5, SAA2, PSMA3, HNRNPK, PRDX1, FBLN1, THBS2, SFRP1, TMSB4X, CAPS, CAT, HSP90B1, ACTC1, SEPTIN7, MAN1A1, LAMA5, F9, NNMT, PKM, GSTM3, ANXA4, MSMP, OGN, SERPINC1, CILP2, CRLF1, YWHAG, CALML3, CLTA, MAP4, CPXM2, PGM2, STC1, TPM1, GLUD1, ARPC5, IGF2, POF1B, PCOLCE2, TWSG1, LOXL2, H2AZ2, ABI3BP, ARHGDIA, GPC1, NPC2, MDH1, PSMB4, SERPINA3, PROCR, ARPC1B, CLIC4, CCN2, GPX3, HAPLN1, MMP7, PSMA7, VWF, MYDGF, MRC2, TLN1, PSMA4, PDIA6, CTBS, FBXO2, DNASE2, SDF4, EFEMP1, OAF, ITIH4, RPS3, PLAUR, BASP1, GSN, TXNDC5, BDH2, TALDO1, LBP, DPP4, GNAI2, IGFBP2, CLU, CFHR1, PFN1, HBD, CFP, ACTB, HEBP2, CAPZA1, H1-3, ARG1, KRT9, KCTD12, FN1, GAA, TGM3, CLSTN1, PGK1, SELENOP, CD9, QSOX1, FSCN1, ARMC5, PRG4, ADM, HLA-A, FTL, CHI3L2, AGT, APOB, SELENBP1, KRT3, RBP4, RPLP2, PXDN, CLTC, C1R, PRDX6, MXRA5, KRT78, HSPA8, KRT6A, IFI30, FLG2, CDC42, LDHA, PGD, COTL1, RCN1, PYGB, SEMA3C, SDCBP, SERPINA7, LTBP1, LAMA4, HAL, CRIP1, LDHB, NME2, DSC1, LYVE1, GLRX, MAMDC2, APP, PARK7, HSPA1B, PTMS, MFAP2, ILF3, DPYSL2, APOD, EHD2, MGP, CASP14, CLEC3B, HLA-B, FGFBP2, LMAN2, ACTR3, CAPZA2, CDH13, H2AC20, MDK, CYBRD1, AHSG, SERPINB1, DPYSL3, C8G, C1S, LTBP4, SCGB2A1, HABP2, GNB2, MYL6B, CD163, KRT33A, HK1, EMILIN1, MIF, GLG1, ANXA5, PSME1, LTA4H, MT2A, NEDD8, SERPINF1, HAPLN3, PLIN4, TNFRSF11B, TTN, MFGE8, PTPRS, NUCLEOLIN, C3, FBLN5, FMOD, PPBP, S100A11, ALDH2, C4BPA, SCRG1, TNC, FBLN2, KRT10, RARRES2, TPI1, PRDX2, ACTN1, KRT31, STC2, FABP4, PROS1, ADH5, LAMP1, AHCY, CALD1, FABP3
Column: mmc2.xlsx-S8-GeneSymbol

Paper: PMC12413724
